Source: Rummagene, which extracts columns of genes from supplementary tables. Genes are given as human symbols even where the study used another organism, and not in the table's order.

Genes (23): AHCYL1 ARHGEF5 CBL CTNND1 CTTN EFNB1 EGFR ENO1 ERBB2 INPPL1 MAPK3 MARVELD2 PHLPP1 PIK3R1 PKP3 PLCG1 PLEKHA5 PXN RIN1 SLC38A2 TNK2 TNS3 TOM1L2
Column: pcbi.1002119.s007.xlsx-C-endosome
Caption: Supplementary **Table S2**  List of all enrichment produced in and the number of times it appeared as enriched in the 331 sets. (XLSX)  Click here for additional data file

Genes (20): ACP1 ANXA2 BCAR1 CAV1 CCDC50 EGFR EPHA1 EPHA2 EPS15 FRK GAREM1 PLCG1 PTPN18 RBCK1 SHC1 STAM STAM2 TFRC TNK2 TOM1L2
Column: pcbi.1002119.s007.xlsx-PFAM-UIM
Caption: Supplementary **Table S2**  List of all enrichment produced in and the number of times it appeared as enriched in the 331 sets. (XLSX)  Click here for additional data file

Genes (29): AHCYL1 ARHGEF5 CAV1 CBL CCDC50 CTNND1 CTTN EFNB1 EGFR EPS15 ERBB2 INPPL1 MAPK1 MAPK3 MARVELD2 PHLPP1 PIK3R1 PKP3 PLCG1 PTPN18 RBCK1 RIN1 SHC1 SLC38A2 STAM2 STAT3 TNK2 TNS3 TOM1L2
Column: pcbi.1002119.s007.xlsx-scansite_bind-SHC1_PTB
Caption: Supplementary **Table S2**  List of all enrichment produced in and the number of times it appeared as enriched in the 331 sets. (XLSX)  Click here for additional data file

Paper: PMC3140961
